Paper: PMC10881158 (part 2 of 6)
Gene lists read by software from the paper's tables and supplementary files (Rummagene). Names were converted to human gene symbols, whatever the organism studied; row order is not kept.

Column: mbc-35-ar15-s005.xls-Genes-ENSG_ID
Genes (1832): ABCA2, ABCA3, ABCA5, ABCB9, ABCC10, ABRAXAS1, ABRAXAS2, ABTB1, ABTB2, ABTB3, ACP2, ACP3, ACP5, ADA, ADA2, ADAM8, ADRB2, ADRM1, AGA, AHNAK, AIRE, AKT1, AKT2, AKT3, AKTIP, ALDOB, ALG13, AMBRA1, AMFR, ANAPC1, ANAPC10, ANAPC11, ANAPC13, ANAPC15, ANAPC16, ANAPC2, ANAPC4, ANAPC5, ANAPC7, ANK3, ANKFY1, ANKIB1, ANKRD13A, ANKRD13B, ANKRD27, ANKUB1, ANPEP, ANXA11, AP1B1, AP1G1, AP1G2, AP1M1, AP1M2, AP1S1, AP1S2, AP1S3, AP3B1, AP3B2, AP3D1, AP3M1, AP3M2, AP3S1, AP3S2, AP4B1, AP4E1, AP4M1, AP4S1, AP5Z1, APOL1, AQP2, AREL1, ARF1, ARIH1, ARIH2, ARK2C, ARL8A, ARL8B, ARMC5, ARMC8, ARNT, ARRB1, ARSA, ARSB, ARSD, ARSG, ASAH1, ASB1, ASB10, ASB11, ASB12, ASB13, ASB14, ASB15, ASB16, ASB17, ASB18, ASB2, ASB4, ASB5, ASB6, ASB7, ASB8, ASB9, ASS1, ATF4, ATF6, ATG10, ATG101, ATG12, ATG13, ATG14, ATG16L1, ATG16L2, ATG2A, ATG2B, ATG3, ATG4A, ATG4B, ATG4C, ATG4D, ATG5, ATG7, ATG9A, ATG9B, ATIC, ATP11A, ATP11C, ATP13A2, ATP5F1B, ATP6AP1, ATP6V0A1, ATP6V0A2, ATP6V0A4, ATP6V0B, ATP6V0C, ATP6V0D1, ATP6V0D2, ATP6V1A, ATP6V1B1, ATP6V1B2, ATP6V1C1, ATP6V1C2, ATP6V1D, ATP6V1E1, ATP6V1F, ATP6V1G1, ATP6V1H, ATRX, ATXN3, ATXN3L, AUP1, AZU1, BABAM2, BACH1, BACH2, BAG1, BAG3, BAG6, BAHD1, BAK1, BAP1, BARD1, BAX, BAZ1A, BAZ1B, BAZ2B, BCL10, BCL2, BCL2L1, BCL6, BCL6B, BECN1, BFAR, BID, BIN1, BIRC2, BIRC3, BIRC5, BIRC6, BIRC7, BLOC1S1, BLTP3A, BMI1, BNIP1, BNIP3, BNIP3L, BORCS5, BORCS6, BORCS7, BRAP, BRCA1, BRCC3, BRPF1, BRPF3, BRSK1, BRSK2, BTBD1, BTBD10, BTBD16, BTBD17, BTBD18, BTBD2, BTBD3, BTBD6, BTBD7, BTBD8, BTBD9, BTD, BTRC, C10orf90, CACUL1, CALCOCO1, CALCOCO2, CALCRL, CAMK1, CAMK1D, CAMK1G, CAMK2A, CAMK2B, CAMK2D, CAMK2G, CAMKK2, CAND1, CAND2, CANX, CAPN1, CAPN10, CAPN2, CAPNS1, CASP1, CASP3, CASP4, CASP8, CAT, CBL, CBLB, CBLC, CBLL1, CBLL2, CBX4, CCIN, CCKAR, CCL2, CCL20, CCNB1IP1, CCNF, CCR2, CCZ1, CD164, CD1B, CD1D, CD1E, CD46, CD63, CD68, CD74, CDC16, CDC20, CDC23, CDC26, CDC27, CDC34, CDCA3, CDKN1A, CDKN1B, CDKN2A, CFLAR, CGRRF1, CHD4, CHD5, CHFR, CHID1, CHIT1, CHMP2B, CHMP4B, CISH, CLCN5, CLCN6, CLCN7, CLN5, CLTA, CLTB, CLTC, CLTCL1, CLU, CNOT4, COA7, COL6A1, COMMD1, COMMD10, COMMD2, COMMD3, COMMD4, COMMD5, COMMD6, COMMD7, COMMD8, COMMD9, COP1, COPS5, COPS6, CP, CPQ, CPSF1, CPVL, CRBN, CREG1, CRHBP, CRY1, CST3, CST7, CTBS, CTNS, CTRB1, CTSA, CTSB, CTSC, CTSD, CTSE, CTSF, CTSG, CTSH, CTSK, CTSL, CTSO, CTSS, CTSV, CTSW, CTSZ, CUBN, CUEDC2, CUL1, CUL2, CUL3, CUL4A, CUL4B, CUL5, CUL7, CUL9, CX3CL1, CXCR2, CXCR4, CXXC1, CYB561A3, CYLD, DAGLB, DAPK1, DAPK2, DCAF1, DCAF10, DCAF11, DCAF12, DCAF13, DCAF15, DCAF16, DCAF17, DCAF4, DCAF5, DCAF6, DCAF7, DCAF8, DCLK1, DCLK2, DCST1, DCUN1D1, DCUN1D2, DCUN1D3, DCUN1D4, DCUN1D5, DDB1, DDB2, DDI1, DDI2, DDIT3, DEF8, DEPDC5, DIRAS3, DLC1, DNAJB1, DNAJB9, DNAJC13, DNAJC5, DNAJC6, DNASE1, DNASE2, DNASE2B, DNM2, DOC2A, DPF1, DPF2, DPF3, DPP4, DPP7, DRAM1, DRAM2, DTL, DTX1, DTX2, DTX3, DTX3L, DTX4, DZIP3, E4F1, ECE1, ECPAS, ECT2L, EDEM1, EEA1, EEF2, EEF2K, EGF, EGFR, EIF2AK2, EIF2AK3, EIF2S1, EIF3F, EIF3H, EIF4EBP1, EIF4G1, EIF5A, ELANE, ELOA, ELOB, ELOC, ENC1, ENPEP, ENPP1, ENTPD4, EPDR1, EPS15, ERBB2, ERCC8, ERN1, ERO1A, EVA1A, FADD, FAF1, FAF2, FAM20C, FAN1, FANCL, FAS, FASLG, FAU, FBH1, FBXL12, FBXL13, FBXL14, FBXL15, FBXL16, FBXL17, FBXL18, FBXL19, FBXL2, FBXL20, FBXL22, FBXL3, FBXL4, FBXL5, FBXL6, FBXL7, FBXL8, FBXO10, FBXO11, FBXO15, FBXO16, FBXO17, FBXO2, FBXO21, FBXO22, FBXO24, FBXO25, FBXO27, FBXO28, FBXO3, FBXO30, FBXO31, FBXO32, FBXO33, FBXO34, FBXO36, FBXO38, FBXO39, FBXO4, FBXO40, FBXO41, FBXO42, FBXO43, FBXO44, FBXO45, FBXO46, FBXO47, FBXO48, FBXO5, FBXO6, FBXO7, FBXO8, FBXO9, FBXW10, FBXW11, FBXW12, FBXW2, FBXW4, FBXW5, FBXW7, FBXW8, FBXW9, FEM1A, FEM1B, FEM1C, FGB, FGFR3, FKBP1A, FKBP1B, FLCN, FLOT1, FLOT2, FNBP1, FNIP1, FNIP2, FOS, FOXO1, FOXO3, FSD1L, FTH1, FUCA1, FUCA2, FYCO1, FZR1, G2E3, GAA, GABARAP, GABARAPL1, GABARAPL2, GALC, GALNS, GAN, GAPDH, GBA1, GC, GDAP2, GGA1, GGA2, GGA3, GGH, GIMAP5, GJA1, GLA, GLB1, GLMP, GM2A, GMCL1, GNA11, GNAI1, GNAI2, GNAI3, GNAQ, GNB1, GNB2, GNB4, GNPTAB, GNPTG, GNS, GOPC, GOT1, GPC3, GPLD1, GPR137, GPR137B, GPR143, GPR155, GRID1, GRID2, GRN, GTF2H2, GTF2H2C, GUSB, GZF1, HACE1, HARBI1, HAUS7, HCK, HDAC1, HDAC6, HECTD1, HECTD2, HECTD3, HECTD4, HECW1, HECW2, HERC1, HERC2, HERC3, HERC4, HERC5, HERC6, HERPUD1, HERPUD2, HEXA, HEXB, HGS, HGSNAT, HIC1, HIC2, HIF1A, HLA-DMA, HLA-DMB, HLA-DOA, HLA-DOB, HLA-DPA1, HLA-DPB1, HLA-DQA1, HLA-DQA2, HLA-DQB1, HLA-DQB2, HLA-DRA, HLA-DRB1, HLA-DRB5, HLTF, HPS1, HPS4, HPSE, HR, HRC, HSP90AB1, HSPA5, HSPA8, HSPB8, HUWE1, HYAL1, HYAL2, HYAL3, IBTK, IDS, IDUA, IFI30, IFITM3, IFNG, IGF2R, IKBKB, IL24, IL4I1, ILRUN, INTS12, IRF2BP1, IRF2BPL, IRGM, ISL1, ITCH, ITFG2, ITGA3, ITGA6, ITGB1, ITGB4, ITM2C, ITPR1, IVNS1ABP, JADE1, JADE2, JADE3, JOSD1, JOSD2, KAT6A, KBTBD11, KBTBD12, KBTBD13, KBTBD2, KBTBD3, KBTBD6, KBTBD7, KBTBD8, KCMF1, KCNA1, KCNA10, KCNA2, KCNA3, KCNA4, KCNA5, KCNA6, KCNA7, KCNB1, KCNB2, KCNC1, KCNC2, KCNC3, KCNC4, KCND1, KCND2, KCND3, KCNE1, KCNE2, KCNF1, KCNG1, KCNG2, KCNG3, KCNG4, KCNRG, KCNS1, KCNS2, KCNS3, KCNV1, KCNV2, KCTD1, KCTD10, KCTD11, KCTD12, KCTD13, KCTD14, KCTD15, KCTD16, KCTD17, KCTD18, KCTD19, KCTD2, KCTD20, KCTD21, KCTD3, KCTD4, KCTD5, KCTD6, KCTD7, KCTD8, KCTD9, KDM1B, KDM2A, KDM2B, KDM5B, KDM5C, KDM5D, KDM7A, KEAP1, KIAA1586, KICS2, KIF15, KIF2A, KIF5B, KLHL1, KLHL10, KLHL11, KLHL12, KLHL13, KLHL14, KLHL15, KLHL17, KLHL18, KLHL2, KLHL20, KLHL21, KLHL22, KLHL24, KLHL25, KLHL26, KLHL27, KLHL28, KLHL29, KLHL3, KLHL30, KLHL31, KLHL32, KLHL33, KLHL34, KLHL35, KLHL36, KLHL38, KLHL4, KLHL40, KLHL41, KLHL42, KLHL5, KLHL6, KLHL7, KLHL8, KLHL9, KMT2B, KMT2C, KMT2D, KPTN, KRTAP5-9, LAMP1, LAMP2, LAMP3, LAMTOR1, LAMTOR2, LAMTOR3, LAMTOR4, LAMTOR5, LAPTM4A, LAPTM4B, LAPTM5, LDLR, LGALS3BP, LGMN, LGR6, LHCGR, LIPA, LITAF, LMBRD1, LMO7, LMTK3, LNPEP, LNX1, LNX2, LONRF1, LONRF2, LONRF3, LPL, LPXN, LRBA, LRP1, LRP2, LRR1, LRRC41, LRSAM1, LTF, LTN1, LZTR1, M6PR, MAEA, MAN2B1, MAN2B2, MANBA, MANF, MAP1LC3A, MAP1LC3B, MAP1LC3C, MAP2K7, MAP3K1, MAPK1, MAPK3, MAPK8, MAPK8IP1, MAPK9, MARCHF1, MARCHF10, MARCHF11, MARCHF2, MARCHF3, MARCHF4, MARCHF5, MARCHF6, MARCHF7, MARCHF8, MARCHF9, MARK1, MARK2, MARK3, MARK4, MBTPS2, MCOLN1, MCOLN2, MCOLN3, MDM2, MDM4, MEAK7, MED8, MEFV, MEX3A, MEX3B, MEX3C, MEX3D, MFSD1, MFSD12, MFSD8, MGRN1, MIB1, MIB2, MID1, MID2, MINDY1, MINDY2, MINDY3, MINDY4, MINDY4B, MIOS, MKRN1, MKRN2, MKRN3, MLC1, MLLT10, MLST8, MMD, MMP13, MNAT1, MON1B, MPND, MPO, MSL2, MTF2, MTMR14, MTMR8, MTOR, MUC6, MUL1, MYC, MYCBP2, MYH1, MYL11, MYLIP, MYNN, MYO18A, MYO7A, MYSM1, NAAA, NACC1, NACC2, NAE1, NAF1, NAGA, NAGLU, NAGPA, NAMPT, NAPA, NAPG, NAPSA, NBR1, NCCRP1, NCKAP1, NCSTN, NDFIP1, NDFIP2, NEDD4, NEDD4L, NEMF, NEU1, NEU4, NEURL1, NEURL1B, NEURL2, NEURL4, NFE2L2, NFKB1, NFX1, NFXL1, NHLRC1, NKX2-3, NLRC4, NLRC5, NOAZFP, NOS1, NOSIP, NPC1, NPC2, NPLOC4, NPPA, NPRL2, NPRL3, NRG1, NRG2, NRG3, NSD1, NSD2, NSD3, NSF, NSFL1C, NSMCE1, NSMCE2, NSMCE3, NUAK1, NUAK2, NUP62, OBI1, OCA2, OIT3, OPTN, OSTM1, OTUB1, OTUB2, OTUD1, OTUD3, OTUD4, OTUD5, OTUD6A, OTUD6B, OTUD7A, OTULIN, OTULINL, P2RX4, P2RY2, P4HB, PAAF1, PAN2, PARP1, PARP11, PATZ1, PAX2, PCGF1, PCGF3, PCGF5, PCGF6, PCSK9, PCYOX1, PDC, PDGFRB, PDIA3, PDZRN3, PDZRN4, PEA15, PEBP4, PEDS1, PEDS1-UBE2V1, PELI1, PELI2, PELI3, PELP1, PEX10, PEX12, PEX14, PEX2, PEX3, PF4, PGAP6, PHF1, PHF10, PHF11, PHF12, PHF13, PHF14, PHF19, PHF2, PHF20, PHF20L1, PHF21A, PHF21B, PHF23, PHF3, PHF5A, PHF6, PHF7, PHF8, PHLDB2, PHRF1, PI4K2A, PIAS1, PIAS2, PIAS3, PIAS4, PIK3C3, PIK3R4, PIKFYVE, PINK1, PIP4P1, PIP4P2, PJA1, PJA2, PLA2G15, PLA2G4E, PLA2G4F, PLAA, PLB1, PLBD1, PLBD2, PLD1, PLD3, PLEKHF1, PLK3, PLK4, PLOD1, PML, PNCK, PNPLA7, POLH, POLI, POLK, POMP, PON2, PPIL2, PPP1R11, PPP1R15A, PPT1, PPT2, PRCP, PRDX6, PRF1, PRICKLE1, PRICKLE2, PRICKLE3, PRKAA1, PRKAA2, PRKAB1, PRKAR1A, PRKCD, PRKCQ, PRKN, PRPF19, PRPF8, PRSS16, PRTN3, PSAP, PSAPL1, PSEN1, PSEN2, PSMA2, PSMA3, PSMA4, PSMA5, PSMA6, PSMA7, PSMA8, PSMB1, PSMB10, PSMB11, PSMB2, PSMB4, PSMB5, PSMB6, PSMB7, PSMB8, PSMB9, PSMC1, PSMC2, PSMC3, PSMC3IP, PSMC4, PSMC5, PSMC6, PSMD1, PSMD10, PSMD11, PSMD12, PSMD13, PSMD14, PSMD2, PSMD3, PSMD4, PSMD5, PSMD6, PSMD7, PSMD8, PSMD9, PSME1, PSME2, PSME3, PSME4, PSMF1, PSMG1, PSMG2, PSMG3, PSMG4, PTEN, PTGDS, PTK6, RAB11A, RAB14, RAB1A, RAB24, RAB27A, RAB2A, RAB33B, RAB40A, RAB40AL, RAB40B, RAB40C, RAB5A, RAB5C, RAB7A, RAB9A, RAB9B, RABGEF1, RAC1, RACK1, RAD18, RAD23A, RAD23B, RAF1, RAG1, RAMP2, RAMP3, RANBP2, RAPSN, RB1, RB1CC1, RBBP6, RBCK1, RBX1, RC3H1, RC3H2, RCBTB1, RCBTB2, RCHY1, RDH14, RELA, REV1, RFFL, RFPL1, RFPL2, RFPL3, RFPL4A, RFPL4B, RFWD3, RGS19, RHBDD1, RHEB, RHOBTB1, RHOBTB2, RHOBTB3, RILP, RING1, RLIM, RMC1, RMND5A, RMND5B, RNASE1, RNASE2, RNASE6, RNASET2, RNF10, RNF103, RNF11, RNF111, RNF112, RNF113A, RNF113B, RNF114, RNF121, RNF122, RNF123, RNF125, RNF126, RNF128, RNF13, RNF130, RNF133, RNF135, RNF138, RNF139, RNF14, RNF141, RNF144A, RNF144B, RNF145, RNF146, RNF148, RNF149, RNF150, RNF151, RNF152, RNF157, RNF166, RNF167, RNF168, RNF169, RNF17, RNF170, RNF175, RNF180, RNF181, RNF182, RNF183, RNF185, RNF186, RNF187, RNF19A, RNF19B, RNF2, RNF20, RNF207, RNF208, RNF212, RNF212B, RNF213, RNF214, RNF215, RNF216, RNF217, RNF220, RNF222, RNF223, RNF224, RNF24, RNF25, RNF26, RNF31, RNF32, RNF34, RNF38, RNF39, RNF4, RNF40, RNF41, RNF43, RNF44, RNF5, RNF6, RNF7, RNF8, RNFT1, RNFT2, ROCK1, RPS27A, RPS6KB1, RPS6KB2, RPTOR, RRAGA, RRAGB, RRAGC, RRAGD, RSF1, RSPRY1, RTEL1, RUBCN, RUBCNL, RUFY1, SAE1, SAMTOR, SAR1A, SARS2, SCAF11, SCARB1, SCARB2, SCEL, SCPEP1, SEM1, SENP2, SERINC2, SERPINA1, SESN2, SF3B3, SFTPB, SFTPD, SGK1, SGK2, SGK3, SGSH, SH3GL2, SH3GLB1, SH3KBP1, SH3RF1, SH3RF2, SH3RF3, SHARPIN, SHKBP1, SHPRH, SIAE, SIAH1, SIAH2, SIDT2, SIK1, SIK2, SIRT1, SIRT2, SKP1, SKP2, SLC11A1, SLC11A2, SLC12A4, SLC15A1, SLC15A3, SLC15A4, SLC17A5, SLC26A11, SLC29A3, SLC2A13, SLC2A8, SLC30A2, SLC31A1, SLC35F6, SLC36A1, SLC37A3, SLC38A9, SLC44A2, SLC48A1, SLC49A4, SLC66A1, SLX4, SMCR8, SMPD1, SMPD4, SMPDL3A, SMURF1, SMURF2, SNAP23, SNAPIN, SNRK, SNX16, SOCS1, SOCS2, SOCS3, SOCS4, SOCS5, SOCS6, SORT1, SPACA3, SPG11, SPHK1, SPHK2, SPNS1, SPOP, SPOPL, SPPL2A, SPRTN, SPSB1, SPSB2, SPSB3, SPSB4, SQSTM1, SRC, SRGN, ST13, STAM, STAM2, STAMBP, STAMBPL1, STARD3, STARD3NL, STK11, STK11IP, STK33, STK36, STS, STUB1, STX17, STX3, STX7, STX8, STXBP2, SULT1C2, SUMF1, SUPT20H, SYT7, SYTL3, SYTL4, SYVN1, SZT2, TAB2, TAB3, TAX1BP1, TBK1, TCAF1, TCAF2, TCIRG1, TFE3, TFEB, THBS1, THOC5, TIAL1, TLR3, TLR7, TLR9, TM9SF1, TMBIM1, TMEM106B, TMEM127, TMEM129, TMEM175, TMEM192, TMEM63A, TMEM74, TMEM9, TMEM92, TMEM97, TMUB1, TMUB2, TNFAIP1, TNFAIP3, TNFRSF25, TNFSF10, TNIP1, TNIP2, TNIP3, TOM1, TOM1L1, TOPORS, TP53, TP53INP2, TP63, TP73, TPCN1, TPCN2, TPP1, TPR, TRAF2, TRAF3, TRAF3IP2, TRAF4, TRAF5, TRAF6, TRAF7, TRAIP, TRIM10, TRIM11, TRIM13, TRIM14, TRIM15, TRIM16, TRIM17, TRIM2, TRIM21, TRIM22, TRIM23, TRIM24, TRIM25, TRIM26, TRIM27, TRIM28, TRIM29, TRIM3, TRIM31, TRIM32, TRIM33, TRIM34, TRIM35, TRIM36, TRIM37, TRIM38, TRIM39, TRIM4, TRIM40, TRIM41, TRIM42, TRIM43, TRIM45, TRIM46, TRIM47, TRIM48, TRIM49, TRIM49B, TRIM49C, TRIM5, TRIM50, TRIM51, TRIM52, TRIM54, TRIM55, TRIM56, TRIM58, TRIM59, TRIM6, TRIM6-TRIM34, TRIM60, TRIM61, TRIM62, TRIM63, TRIM64, TRIM64B, TRIM64C, TRIM65, TRIM67, TRIM68, TRIM69, TRIM7, TRIM71, TRIM72, TRIM73, TRIM74, TRIM77, TRIM8, TRIM9, TRIML1, TRIML2, TRIP10, TRIP12, TRPC4AP, TSC1, TSC2, TSG101, TSPAN1, TSPAN8, TTC3, TULP4, TUSC1, TXNDC5, TYR, UBA1, UBA2, UBA3, UBA5, UBA52, UBA6, UBA7, UBAC1, UBAC2, UBAP1, UBAP2, UBE2A, UBE2B, UBE2C, UBE2D1, UBE2D2, UBE2D3, UBE2D4, UBE2E1, UBE2E2, UBE2E3, UBE2F, UBE2G1, UBE2G2, UBE2H, UBE2I, UBE2J1, UBE2J2, UBE2K, UBE2L3, UBE2L6, UBE2M, UBE2N, UBE2O, UBE2Q1, UBE2Q2, UBE2QL1, UBE2R2, UBE2S, UBE2T, UBE2U, UBE2V1, UBE2V2, UBE2W, UBE2Z, UBE3A, UBE3B, UBE3C, UBE3D, UBE4A, UBE4B, UBFD1, UBL4A, UBL5, UBLCP1, UBOX5, UBQLN1, UBQLN2, UBR1, UBR2, UBR3, UBR4, UBR5, UBR7, UBTD1, UBTD2, UBXN1, UBXN11, UBXN2A, UBXN2B, UBXN7, UCHL1, UCHL3, UCHL5, UCK2, UEVLD, UFC1, UFD1, UFL1, UHRF2, UIMC1, ULK1, ULK2, ULK3, UNC13D, UNC93B1, UNK, UNKL, USP1, USP10, USP11, USP12, USP13, USP14, USP15, USP16, USP17L10, USP17L11, USP17L12, USP17L13, USP17L15, USP17L17, USP17L18, USP17L19, USP17L2, USP17L20, USP17L21, USP17L22, USP17L24, USP17L25, USP17L26, USP17L27, USP17L28, USP17L29, USP17L30, USP17L5, USP18, USP19, USP2, USP20, USP21, USP22, USP24, USP25, USP26, USP28, USP29, USP3, USP30, USP31, USP32, USP33, USP34, USP35, USP36, USP37, USP38, USP39, USP4, USP40, USP42, USP43, USP44, USP45, USP46, USP47, USP48, USP49, USP5, USP50, USP51, USP53, USP54, USP6, USP7, USP8, USP9X, USP9Y, USPL1, UVRAG, VAMP3, VAMP4, VAMP7, VAMP8, VASN, VCP, VCPIP1, VEGFA, VHL, VMA21, VMA22, VMP1, VPS11, VPS16, VPS18, VPS28, VPS33A, VPS33B, VPS35, VPS36, VPS39, VPS41, VPS4B, VPS8, WDFY3, WDR11, WDR24, WDR41, WDR45, WDR45B, WDR48, WDR59, WDSUB1, WDTC1, WIPI1, WIPI2, WRNIP1, WSB1, WSB2, WWP1, WWP2, XIAP, YOD1, ZBED1, ZBTB1, ZBTB10, ZBTB11, ZBTB12, ZBTB16, ZBTB17, ZBTB18, ZBTB2, ZBTB20, ZBTB21, ZBTB22, ZBTB24, ZBTB25, ZBTB26, ZBTB3, ZBTB32, ZBTB33, ZBTB34, ZBTB35, ZBTB37, ZBTB38, ZBTB39, ZBTB4, ZBTB40, ZBTB41, ZBTB42, ZBTB43, ZBTB44, ZBTB45, ZBTB46, ZBTB47, ZBTB48, ZBTB49, ZBTB5, ZBTB6, ZBTB7A, ZBTB7B, ZBTB7C, ZBTB8A, ZBTB9, ZC3HC1, ZFAND3, ZFAND4, ZFAND5, ZFAND6, ZFP91, ZFPL1, ZFTRAF1, ZFYVE1, ZFYVE19, ZFYVE26, ZMIZ1, ZMIZ2, ZMYND11, ZNF185, ZNF451, ZNF547, ZNF592, ZNF598, ZNRF1, ZNRF2, ZNRF3, ZNRF4, ZRANB1, ZSWIM2, ZUP1

Column: mbc-35-ar15-s006.xls-Control-GeneID
Genes (1843): ABCA2, ABCA3, ABCA5, ABCB9, ABCC10, ABRAXAS1, ABRAXAS2, ABTB1, ABTB2, ABTB3, ACP2, ACP3, ACP5, ADA, ADA2, ADAM8, ADRB2, ADRM1, AGA, AHNAK, AIRE, AKT1, AKT2, AKT3, AKTIP, ALDOB, ALG13, AMBRA1, AMFR, ANAPC1, ANAPC10, ANAPC11, ANAPC13, ANAPC15, ANAPC16, ANAPC2, ANAPC4, ANAPC5, ANAPC7, ANK3, ANKFY1, ANKIB1, ANKRD13A, ANKRD13B, ANKRD27, ANKUB1, ANPEP, ANXA11, AP1B1, AP1G1, AP1G2, AP1M1, AP1M2, AP1S1, AP1S2, AP1S3, AP3B1, AP3B2, AP3D1, AP3M1, AP3M2, AP3S1, AP3S2, AP4B1, AP4E1, AP4M1, AP4S1, AP5Z1, APOL1, AQP2, AREL1, ARF1, ARIH1, ARIH2, ARK2C, ARL8A, ARL8B, ARMC5, ARMC8, ARNT, ARRB1, ARSA, ARSB, ARSD, ARSG, ASAH1, ASB1, ASB10, ASB11, ASB12, ASB13, ASB14, ASB15, ASB16, ASB17, ASB18, ASB2, ASB4, ASB5, ASB6, ASB7, ASB8, ASB9, ASS1, ATF4, ATF6, ATG10, ATG101, ATG12, ATG13, ATG14, ATG16L1, ATG16L2, ATG2A, ATG2B, ATG3, ATG4A, ATG4B, ATG4C, ATG4D, ATG5, ATG7, ATG9A, ATG9B, ATIC, ATP11A, ATP11C, ATP13A2, ATP5F1B, ATP6AP1, ATP6V0A1, ATP6V0A2, ATP6V0A4, ATP6V0B, ATP6V0C, ATP6V0D1, ATP6V0D2, ATP6V1A, ATP6V1B1, ATP6V1B2, ATP6V1C1, ATP6V1C2, ATP6V1D, ATP6V1E1, ATP6V1F, ATP6V1G1, ATP6V1H, ATRX, ATXN3, ATXN3L, AUP1, AZU1, BABAM2, BACH1, BACH2, BAG1, BAG3, BAG6, BAHD1, BAK1, BAP1, BARD1, BAX, BAZ1A, BAZ1B, BAZ2B, BCL10, BCL2, BCL2L1, BCL6, BCL6B, BECN1, BFAR, BID, BIN1, BIRC2, BIRC3, BIRC5, BIRC6, BIRC7, BLOC1S1, BLTP3A, BMI1, BNIP1, BNIP3, BNIP3L, BORCS5, BORCS6, BORCS7, BRAP, BRCA1, BRCC3, BRPF1, BRPF3, BRSK1, BRSK2, BTBD1, BTBD10, BTBD16, BTBD17, BTBD18, BTBD2, BTBD3, BTBD6, BTBD7, BTBD8, BTBD9, BTD, BTRC, C10orf90, C2, CACUL1, CALCOCO1, CALCOCO2, CALCRL, CALML3, CAMK1, CAMK1D, CAMK1G, CAMK2A, CAMK2B, CAMK2D, CAMK2G, CAMKK2, CAND1, CAND2, CANX, CAPN1, CAPN10, CAPN2, CAPNS1, CASP1, CASP3, CASP4, CASP8, CAT, CBL, CBLB, CBLC, CBLL1, CBLL2, CBX4, CCIN, CCKAR, CCL2, CCL20, CCNB1IP1, CCNF, CCR2, CCZ1, CCZ1B, CD164, CD1B, CD1D, CD1E, CD300C, CD46, CD63, CD68, CD74, CDC16, CDC20, CDC23, CDC26, CDC27, CDC34, CDCA3, CDKN1A, CDKN1B, CDKN2A, CFLAR, CGRRF1, CHD4, CHD5, CHFR, CHID1, CHIT1, CHMP2B, CHMP3, CHMP4B, CISH, CLCN5, CLCN6, CLCN7, CLN5, CLTA, CLTB, CLTC, CLTCL1, CLU, CNOT4, COA7, COL6A1, COMMD1, COMMD10, COMMD2, COMMD3, COMMD3-BMI1, COMMD4, COMMD5, COMMD6, COMMD7, COMMD8, COMMD9, COP1, COPS5, COPS6, CP, CPQ, CPSF1, CPVL, CRBN, CREG1, CRHBP, CRY1, CST3, CST7, CTBS, CTNS, CTRB1, CTSA, CTSB, CTSC, CTSD, CTSE, CTSF, CTSG, CTSH, CTSK, CTSL, CTSO, CTSS, CTSV, CTSW, CTSZ, CUBN, CUEDC2, CUL1, CUL2, CUL3, CUL4A, CUL4B, CUL5, CUL7, CUL9, CX3CL1, CXCR2, CXCR4, CXXC1, CYB561A3, CYLD, DAGLB, DAPK1, DAPK2, DCAF1, DCAF10, DCAF11, DCAF12, DCAF13, DCAF15, DCAF16, DCAF17, DCAF4, DCAF5, DCAF6, DCAF7, DCAF8, DCLK1, DCLK2, DCST1, DCUN1D1, DCUN1D2, DCUN1D3, DCUN1D4, DCUN1D5, DDB1, DDB2, DDI1, DDI2, DDIT3, DEF8, DEPDC5, DIRAS3, DLC1, DNAJB1, DNAJB9, DNAJC13, DNAJC5, DNAJC6, DNASE1, DNASE2, DNASE2B, DNM2, DOC2A, DPF1, DPF2, DPF3, DPP4, DPP7, DRAM1, DRAM2, DTL, DTX1, DTX2, DTX3, DTX3L, DTX4, DZIP3, E4F1, ECE1, ECPAS, ECT2L, EDEM1, EEA1, EEF2, EEF2K, EGF, EGFR, EIF2AK2, EIF2AK3, EIF2S1, EIF3F, EIF3H, EIF4EBP1, EIF4G1, EIF5A, ELANE, ELOA, ELOB, ELOC, ENC1, ENPEP, ENPP1, ENTPD4, EPDR1, EPS15, ERBB2, ERCC8, ERN1, ERO1A, EVA1A, FADD, FAF1, FAF2, FAM20C, FAM9B, FAN1, FANCL, FAS, FASLG, FAU, FBH1, FBXL12, FBXL13, FBXL14, FBXL15, FBXL16, FBXL17, FBXL18, FBXL19, FBXL2, FBXL20, FBXL22, FBXL3, FBXL4, FBXL5, FBXL6, FBXL7, FBXL8, FBXO10, FBXO11, FBXO15, FBXO16, FBXO17, FBXO2, FBXO21, FBXO22, FBXO24, FBXO25, FBXO27, FBXO28, FBXO3, FBXO30, FBXO31, FBXO32, FBXO33, FBXO34, FBXO36, FBXO38, FBXO39, FBXO4, FBXO40, FBXO41, FBXO42, FBXO43, FBXO44, FBXO45, FBXO46, FBXO47, FBXO48, FBXO5, FBXO6, FBXO7, FBXO8, FBXO9, FBXW10, FBXW11, FBXW12, FBXW2, FBXW4, FBXW5, FBXW7, FBXW8, FBXW9, FEM1A, FEM1B, FEM1C, FGB, FGFR3, FKBP1A, FKBP1B, FKBP1C, FLCN, FLOT1, FLOT2, FNBP1, FNIP1, FNIP2, FOS, FOXO1, FOXO3, FSD1L, FTH1, FUCA1, FUCA2, FYCO1, FZR1, G2E3, GAA, GABARAP, GABARAPL1, GABARAPL2, GALC, GALNS, GAN, GAPDH, GBA1, GC, GDAP2, GGA1, GGA2, GGA3, GGH, GIMAP5, GJA1, GLA, GLB1, GLMP, GM2A, GMCL1, GNA11, GNAI1, GNAI2, GNAI3, GNAQ, GNB1, GNB2, GNB4, GNPTAB, GNPTG, GNS, GOPC, GOT1, GPC3, GPLD1, GPR137, GPR137B, GPR143, GPR155, GRID1, GRID2, GRN, GTF2H2, GTF2H2C, GUSB, GZF1, HACE1, HARBI1, HAUS7, HCK, HDAC1, HDAC6, HECTD1, HECTD2, HECTD3, HECTD4, HECW1, HECW2, HERC1, HERC2, HERC3, HERC4, HERC5, HERC6, HERPUD1, HERPUD2, HEXA, HEXB, HGS, HGSNAT, HIC1, HIC2, HIF1A, HLA-DMA, HLA-DMB, HLA-DOA, HLA-DOB, HLA-DPA1, HLA-DPB1, HLA-DQA1, HLA-DQA2, HLA-DQB1, HLA-DQB2, HLA-DRA, HLA-DRB1, HLA-DRB5, HLTF, HPS1, HPS4, HPSE, HR, HRC, HSP90AB1, HSPA5, HSPA8, HSPB8, HUWE1, HYAL1, HYAL2, HYAL3, IBTK, IDS, IDUA, IFI30, IFITM3, IFNG, IGF2R, IKBKB, IL24, IL4I1, ILRUN, INTS12, IRF2BP1, IRF2BPL, IRGM, ISL1, ITCH, ITFG2, ITGA3, ITGA6, ITGB1, ITGB4, ITM2C, ITPR1, IVNS1ABP, JADE1, JADE2, JADE3, JOSD1, JOSD2, KAT6A, KBTBD11, KBTBD12, KBTBD13, KBTBD2, KBTBD3, KBTBD4, KBTBD6, KBTBD7, KBTBD8, KCMF1, KCNA1, KCNA10, KCNA2, KCNA3, KCNA4, KCNA5, KCNA6, KCNA7, KCNB1, KCNB2, KCNC1, KCNC2, KCNC3, KCNC4, KCND1, KCND2, KCND3, KCNE1, KCNE2, KCNF1, KCNG1, KCNG2, KCNG3, KCNG4, KCNRG, KCNS1, KCNS2, KCNS3, KCNV1, KCNV2, KCTD1, KCTD10, KCTD11, KCTD12, KCTD13, KCTD14, KCTD15, KCTD16, KCTD17, KCTD18, KCTD19, KCTD2, KCTD20, KCTD21, KCTD3, KCTD4, KCTD5, KCTD6, KCTD7, KCTD8, KCTD9, KDM1B, KDM2A, KDM2B, KDM5B, KDM5C, KDM5D, KDM7A, KEAP1, KIAA1586, KICS2, KIF15, KIF2A, KIF5B, KLHL1, KLHL10, KLHL11, KLHL12, KLHL13, KLHL14, KLHL15, KLHL17, KLHL18, KLHL2, KLHL20, KLHL21, KLHL22, KLHL24, KLHL25, KLHL26, KLHL27, KLHL28, KLHL29, KLHL3, KLHL30, KLHL31, KLHL32, KLHL33, KLHL34, KLHL35, KLHL36, KLHL38, KLHL4, KLHL40, KLHL41, KLHL42, KLHL5, KLHL6, KLHL7, KLHL8, KLHL9, KMT2B, KMT2C, KMT2D, KPTN, KRTAP5-9, LAMP1, LAMP2, LAMP3, LAMTOR1, LAMTOR2, LAMTOR3, LAMTOR4, LAMTOR5, LAPTM4A, LAPTM4B, LAPTM5, LDLR, LGALS3BP, LGMN, LGR6, LHCGR, LIPA, LITAF, LMBRD1, LMO7, LMTK3, LNPEP, LNX1, LNX2, LONRF1, LONRF2, LONRF3, LPL, LPXN, LRBA, LRP1, LRP2, LRR1, LRRC41, LRSAM1, LTF, LTN1, LZTR1, M6PR, MAEA, MAN2B1, MAN2B2, MANBA, MANF, MAP1LC3A, MAP1LC3B, MAP1LC3C, MAP2K7, MAP3K1, MAPK1, MAPK3, MAPK8, MAPK8IP1, MAPK9, MARCHF1, MARCHF10, MARCHF11, MARCHF2, MARCHF3, MARCHF4, MARCHF5, MARCHF6, MARCHF7, MARCHF8, MARCHF9, MARK1, MARK2, MARK3, MARK4, MBTPS2, MCOLN1, MCOLN2, MCOLN3, MDM2, MDM4, MEAK7, MED8, MEFV, MEX3A, MEX3B, MEX3C, MEX3D, MFSD1, MFSD12, MFSD8, MGRN1, MIB1, MIB2, MID1, MID2, MINDY1, MINDY2, MINDY3, MINDY4, MINDY4B, MIOS, MKRN1, MKRN2, MKRN3, MLC1, MLLT10, MLST8, MMD, MMP13, MNAT1, MON1B, MPND, MPO, MSL2, MTF2, MTMR14, MTMR8, MTOR, MUC6, MUL1, MYC, MYCBP2, MYH1, MYH13, MYL11, MYLIP, MYNN, MYO18A, MYO7A, MYSM1, NAAA, NACC1, NACC2, NAE1, NAF1, NAGA, NAGLU, NAGPA, NAMPT, NAPA, NAPG, NAPSA, NBR1, NCCRP1, NCKAP1, NCSTN, NDFIP1, NDFIP2, NDUFA3, NDUFC2-KCTD14, NEDD4, NEDD4L, NEMF, NEU1, NEU4, NEURL1, NEURL1B, NEURL2, NEURL4, NFE2L2, NFKB1, NFX1, NFXL1, NHLRC1, NKX2-3, NLRC4, NLRC5, NOAZFP, NOS1, NOSIP, NPC1, NPC2, NPLOC4, NPPA, NPRL2, NPRL3, NRG1, NRG2, NRG3, NSD1, NSD2, NSD3, NSF, NSFL1C, NSMCE1, NSMCE2, NSMCE3, NUAK1, NUAK2, NUP62, OBI1, OCA2, OIT3, OPTN, OR8B8, OSTM1, OTUB1, OTUB2, OTUD1, OTUD3, OTUD4, OTUD5, OTUD6A, OTUD6B, OTUD7A, OTULIN, OTULINL, P2RX4, P2RY2, P4HB, PAAF1, PAN2, PARP1, PARP11, PATZ1, PAX2, PCGF1, PCGF3, PCGF5, PCGF6, PCSK9, PCYOX1, PDC, PDGFRB, PDIA3, PDZRN3, PDZRN4, PEA15, PEBP4, PEDS1, PEDS1-UBE2V1, PELI1, PELI2, PELI3, PELP1, PEX10, PEX12, PEX14, PEX2, PEX3, PF4, PGAP6, PHF1, PHF10, PHF11, PHF12, PHF13, PHF14, PHF19, PHF2, PHF20, PHF20L1, PHF21A, PHF21B, PHF23, PHF3, PHF5A, PHF6, PHF7, PHF8, PHLDB2, PHRF1, PI4K2A, PIAS1, PIAS2, PIAS3, PIAS4, PIK3C3, PIK3R4, PIKFYVE, PINK1, PIP4P1, PIP4P2, PJA1, PJA2, PLA2G15, PLA2G4E, PLA2G4F, PLAA, PLB1, PLBD1, PLBD2, PLD1, PLD3, PLEKHF1, PLK3, PLK4, PLOD1, PML, PNCK, PNPLA7, POLH, POLI, POLK, POMP, PON2, PPIL2, PPP1R11, PPP1R15A, PPT1, PPT2, PRCP, PRDX6, PRF1, PRICKLE1, PRICKLE2, PRICKLE3, PRKAA1, PRKAA2, PRKAB1, PRKAR1A, PRKCD, PRKCQ, PRKN, PRPF19, PRPF8, PRSS16, PRTN3, PSAP, PSAPL1, PSEN1, PSEN2, PSMA2, PSMA3, PSMA4, PSMA5, PSMA6, PSMA7, PSMA8, PSMB1, PSMB10, PSMB11, PSMB2, PSMB4, PSMB5, PSMB6, PSMB7, PSMB8, PSMB9, PSMC1, PSMC2, PSMC3, PSMC3IP, PSMC4, PSMC5, PSMC6, PSMD1, PSMD10, PSMD11, PSMD12, PSMD13, PSMD14, PSMD2, PSMD3, PSMD4, PSMD5, PSMD6, PSMD7, PSMD8, PSMD9, PSME1, PSME2, PSME3, PSME4, PSMF1, PSMG1, PSMG2, PSMG3, PSMG4, PTEN, PTGDS, PTK6, RAB11A, RAB14, RAB1A, RAB24, RAB27A, RAB2A, RAB33B, RAB40A, RAB40AL, RAB40B, RAB40C, RAB5A, RAB5C, RAB7A, RAB9A, RAB9B, RABGEF1, RAC1, RAC3, RACK1, RAD18, RAD23A, RAD23B, RAF1, RAG1, RAMP2, RAMP3, RANBP2, RAPSN, RB1, RB1CC1, RBBP6, RBCK1, RBX1, RC3H1, RC3H2, RCBTB1, RCBTB2, RCHY1, RDH14, RELA, REV1, RFFL, RFPL1, RFPL2, RFPL3, RFPL4A, RFPL4AL1, RFPL4B, RFWD3, RGS19, RHBDD1, RHEB, RHOBTB1, RHOBTB2, RHOBTB3, RILP, RING1, RLIM, RMC1, RMND5A, RMND5B, RNASE1, RNASE2, RNASE6, RNASET2, RNF10, RNF103, RNF11, RNF111, RNF112, RNF113A, RNF113B, RNF114, RNF121, RNF122, RNF123, RNF125, RNF126, RNF128, RNF13, RNF130, RNF133, RNF135, RNF138, RNF139, RNF14, RNF141, RNF144A, RNF144B, RNF145, RNF146, RNF148, RNF149, RNF150, RNF151, RNF152, RNF157, RNF166, RNF167, RNF168, RNF169, RNF17, RNF170, RNF175, RNF180, RNF181, RNF182, RNF183, RNF185, RNF186, RNF187, RNF19A, RNF19B, RNF2, RNF20, RNF207, RNF208, RNF212, RNF212B, RNF213, RNF214, RNF215, RNF216, RNF217, RNF220, RNF222, RNF223, RNF224, RNF24, RNF25, RNF26, RNF31, RNF32, RNF34, RNF38, RNF39, RNF4, RNF40, RNF41, RNF43, RNF44, RNF5, RNF6, RNF7, RNF8, RNFT1, RNFT2, ROCK1, RPS27A, RPS6KB1, RPS6KB2, RPTOR, RRAGA, RRAGB, RRAGC, RRAGD, RSF1, RSPRY1, RTEL1, RUBCN, RUBCNL, RUFY1, SAE1, SAMTOR, SAR1A, SARS2, SCAF11, SCARB1, SCARB2, SCEL, SCPEP1, SEM1, SENP2, SERINC2, SERPINA1, SESN2, SF3B3, SFTPB, SFTPD, SGK1, SGK2, SGK3, SGSH, SH3GL2, SH3GLB1, SH3KBP1, SH3RF1, SH3RF2, SH3RF3, SHARPIN, SHKBP1, SHPRH, SIAE, SIAH1, SIAH2, SIDT2, SIK1, SIK2, SIRT1, SIRT2, SKP1, SKP2, SLC11A1, SLC11A2, SLC12A4, SLC15A1, SLC15A3, SLC15A4, SLC17A5, SLC26A11, SLC29A3, SLC2A13, SLC2A8, SLC30A2, SLC31A1, SLC35F6, SLC36A1, SLC37A3, SLC38A9, SLC39A4, SLC44A2, SLC48A1, SLC49A4, SLC66A1, SLX4, SMCR8, SMPD1, SMPD4, SMPDL3A, SMURF1, SMURF2, SNAP23, SNAPIN, SNRK, SNX16, SOCS1, SOCS2, SOCS3, SOCS4, SOCS5, SOCS6, SORT1, SPACA3, SPG11, SPHK1, SPHK2, SPNS1, SPOP, SPOPL, SPPL2A, SPRTN, SPSB1, SPSB2, SPSB3, SPSB4, SQSTM1, SRC, SRGN, ST13, STAM, STAM2, STAMBP, STAMBPL1, STARD3, STARD3NL, STK11, STK11IP, STK33, STK36, STS, STUB1, STX17, STX3, STX7, STX8, STXBP2, SULT1C2, SUMF1, SUPT20H, SYT7, SYTL3, SYTL4, SYVN1, SZT2, TAB2, TAB3, TAX1BP1, TBK1, TCAF1, TCAF2, TCIRG1, TESK2, TFE3, TFEB, THBS1, THOC5, TIAL1, TLR3, TLR7, TLR9, TM9SF1, TMBIM1, TMEM106B, TMEM127, TMEM129, TMEM175, TMEM192, TMEM63A, TMEM74, TMEM9, TMEM92, TMEM97, TMUB1, TMUB2, TNFAIP1, TNFAIP3, TNFRSF25, TNFSF10, TNIP1, TNIP2, TNIP3, TOM1, TOM1L1, TOPORS, TP53, TP53INP2, TP63, TP73, TPCN1, TPCN2, TPP1, TPR, TRAF2, TRAF3, TRAF3IP2, TRAF4, TRAF5, TRAF6, TRAF7, TRAIP, TRIM10, TRIM11, TRIM13, TRIM14, TRIM15, TRIM16, TRIM17, TRIM2, TRIM21, TRIM22, TRIM23, TRIM24, TRIM25, TRIM26, TRIM27, TRIM28, TRIM29, TRIM3, TRIM31, TRIM32, TRIM33, TRIM34, TRIM35, TRIM36, TRIM37, TRIM38, TRIM39, TRIM39-RPP21, TRIM4, TRIM40, TRIM41, TRIM42, TRIM43, TRIM45, TRIM46, TRIM47, TRIM48, TRIM49, TRIM49B, TRIM49C, TRIM5, TRIM50, TRIM51, TRIM52, TRIM54, TRIM55, TRIM56, TRIM58, TRIM59, TRIM6, TRIM6-TRIM34, TRIM60, TRIM61, TRIM62, TRIM63, TRIM64B, TRIM64C, TRIM65, TRIM67, TRIM68, TRIM69, TRIM7, TRIM71, TRIM72, TRIM73, TRIM74, TRIM77, TRIM8, TRIM9, TRIML1, TRIML2, TRIP10, TRIP12, TRPC4AP, TSC1, TSC2, TSG101, TSPAN1, TSPAN8, TTC3, TULP4, TUSC1, TXNDC5, TYR, UBA1, UBA2, UBA3, UBA5, UBA52, UBA6, UBA7, UBAC1, UBAC2, UBAP1, UBAP2, UBE2A, UBE2B, UBE2C, UBE2D1, UBE2D2, UBE2D3, UBE2D4, UBE2E1, UBE2E2, UBE2E3, UBE2F, UBE2G1, UBE2G2, UBE2H, UBE2I, UBE2J1, UBE2J2, UBE2K, UBE2L3, UBE2L6, UBE2M, UBE2N, UBE2O, UBE2Q1, UBE2Q2, UBE2QL1, UBE2R2, UBE2S, UBE2T, UBE2U, UBE2V1, UBE2V2, UBE2W, UBE2Z, UBE3A, UBE3B, UBE3C, UBE3D, UBE4A, UBE4B, UBFD1, UBL3, UBL4A, UBL5, UBLCP1, UBOX5, UBQLN1, UBQLN2, UBR1, UBR2, UBR3, UBR4, UBR5, UBR7, UBTD1, UBTD2, UBXN1, UBXN11, UBXN2A, UBXN2B, UBXN7, UCHL1, UCHL3, UCHL5, UCK2, UEVLD, UFC1, UFD1, UFL1, UHRF2, UIMC1, ULK1, ULK2, ULK3, UNC13D, UNC93B1, UNK, UNKL, USP1, USP10, USP11, USP12, USP13, USP14, USP15, USP16, USP17L10, USP17L11, USP17L13, USP17L15, USP17L17, USP17L18, USP17L19, USP17L2, USP17L20, USP17L21, USP17L29, USP17L5, USP18, USP19, USP2, USP20, USP21, USP22, USP24, USP25, USP26, USP28, USP29, USP3, USP30, USP31, USP32, USP33, USP34, USP35, USP36, USP37, USP38, USP39, USP4, USP40, USP42, USP43, USP44, USP45, USP46, USP47, USP48, USP49, USP5, USP50, USP51, USP53, USP54, USP6, USP7, USP8, USP9X, USP9Y, USPL1, UVRAG, VAMP3, VAMP4, VAMP7, VAMP8, VASN, VCP, VCPIP1, VEGFA, VGLL2, VHL, VMA21, VMA22, VMP1, VPS11, VPS16, VPS18, VPS28, VPS33A, VPS33B, VPS35, VPS36, VPS39, VPS41, VPS4B, VPS8, WDFY3, WDR11, WDR24, WDR41, WDR45, WDR45B, WDR48, WDR59, WDSUB1, WDTC1, WIPI1, WIPI2, WRNIP1, WSB1, WSB2, WWP1, WWP2, XIAP, YOD1, ZBED1, ZBTB1, ZBTB10, ZBTB11, ZBTB12, ZBTB16, ZBTB17, ZBTB18, ZBTB2, ZBTB20, ZBTB21, ZBTB22, ZBTB24, ZBTB25, ZBTB26, ZBTB3, ZBTB32, ZBTB33, ZBTB34, ZBTB35, ZBTB37, ZBTB38, ZBTB39, ZBTB4, ZBTB40, ZBTB41, ZBTB42, ZBTB43, ZBTB44, ZBTB45, ZBTB46, ZBTB47, ZBTB48, ZBTB49, ZBTB5, ZBTB6, ZBTB7A, ZBTB7B, ZBTB7C, ZBTB8A, ZBTB9, ZC3HC1, ZFAND3, ZFAND4, ZFAND5, ZFAND6, ZFP91, ZFPL1, ZFTRAF1, ZFYVE1, ZFYVE19, ZFYVE26, ZMIZ1, ZMIZ2, ZMYND11, ZNF185, ZNF451, ZNF547, ZNF592, ZNF598, ZNRF1, ZNRF2, ZNRF3, ZNRF4, ZRANB1, ZSWIM2, ZUP1
